Gene lists read by software from the paper's tables and supplementary files (Rummagene). Names were converted to human gene symbols, whatever the organism studied; row order is not kept.

Genes (24): ACSF2 ACSS1 AGPAT5 AOX1 ATP2A2 BCKDHA C2 CHIA CNBP CSRP3 DPYSL3 GSTA1 GYS1 INPP5K ITIH1 LGALS3 MTERF2 PNPLA6 RASA4 SLC25A13 SLC4A1 SRXN1 TKFC UBAP2
Column: 40168_2025_2252_MOESM2_ESM.xlsx-Table_S13-Unnamed_2

Paper: PMC12853858
